Gene lists read by software from the paper's tables and supplementary files (Rummagene). Names were converted to human gene symbols, whatever the organism studied; row order is not kept.

Genes (20): METTL3 GPX1 CYP3A4 OR2A7 LCN2 PKLR RAB17 PTH1R UBA52 COPS6 LEMD3 SLC2A6 SEMA4A MDC1 CAB39 JUNB TRAT1 NMT1 KLC2 SNRPB
Column: medi-104-e44002-s001.xlsx-Supplementary_table_6-Gene_490

Genes (20): YAP1 H2BC15 A2M LCN1 CTLA4 AMELX BMP2 KSR2 CKAP4 PSMC3 PTGER1 FLG CYP11B1 PAFAH1B2 ZEB1 PSMB11 EXO1 STAM SRGAP3 P2RY11
Column: medi-104-e44002-s001.xlsx-Supplementary_table_6-Gene_491

Genes (20): CPSF2 RAC1 BMP4 EVL ICOS PCYT1A ZNF133 RAB4A CDK9 LEFTY2 PPP2R1B H2BC12L CAMK2G ANO10 DHFR ZWILCH NAPEPLD OR2AE1 BCL2L1 TUBB6
Column: medi-104-e44002-s001.xlsx-Supplementary_table_6-Gene_492

Genes (20): EPHB4 YES1 MMP13 CD200R1 H2BC15 TRMT61A AZGP1 BDH1 PSEN2 INSL3 HCRT NUP85 DBNL CEP135 DAB2IP CITED1 GSTO1 ARF4 PSMB9 FGG
Column: medi-104-e44002-s001.xlsx-Supplementary_table_6-Gene_493

Genes (20): RPL27A GNG7 H2BC12L RAB1B OR4D10 RHOB FDXR TANK FGA C3 ZNF436 OR7G1 TUBA4B NCAM1 COG7 SIAH1 PSMC2 PSMD6 CASP1 TLR4
Column: medi-104-e44002-s001.xlsx-Supplementary_table_6-Gene_494

Genes (20): OR10G4 CACNA1H RCHY1 ALDOB FGB PSMB9 ATR MAX RHOG ABI1 THBS1 NAPB AP2M1 RAB31 RPS27A PATL1 MMP3 CXCL16 H2AJ ACOX1
Column: medi-104-e44002-s001.xlsx-Supplementary_table_6-Gene_495

Genes (20): CHID1 OR5M10 TXN KIF15 CNKSR2 CYGB PSMB2 TUBA4B PIK3CD SCN8A TRAPPC11 YWHAB PGAM5 UBE2C PSMF1 ALOX15 SMAD6 DPM2 SSTR5 MEIS1
Column: medi-104-e44002-s001.xlsx-Supplementary_table_6-Gene_496

Genes (20): MED11 TLR4 H2AJ ARHGEF12 PSMB7 GRB2 COL3A1 PSMD2 CHMP4A OR5M1 POLR2D RABGGTB RASGRP4 NUDT21 ITGB1 FBXO40 TBC1D20 AGO3 ADCY9 AQP5
Column: medi-104-e44002-s001.xlsx-Supplementary_table_6-Gene_497

Genes (20): PDLIM7 NEU3 LRPPRC OR5M11 GNG3 NCBP1 ATP6V1G1 BCL2 IL7R DCTN2 SNRPD1 DTX3L ADCY9 COX6B1 PKP4 TMEM115 NOX5 SH2B1 CDK11B TRIM48
Column: medi-104-e44002-s001.xlsx-Supplementary_table_6-Gene_498

Genes (20): SRGAP1 DHRS3 RPL35 CYP4A22 FBXW12 THRA PSMB7 CKAP5 URM1 TUBB3 CCL11 PSMB2 CTF1 DNA2 OR8G5 TUBAL3 HAUS5 GNG3 STX18 SCN1A
Column: medi-104-e44002-s001.xlsx-Supplementary_table_6-Gene_499

Genes (20): CENPS CNOT9 FCGR1A TBC1D10B BARD1 LYN SDC3 CTSV RNF123 OR52B2 TUBB8 NR1D1 TPCN2 IL16 THBD AP2A1 ST3GAL3 ACOT11 DUS2 DERL1
Column: medi-104-e44002-s001.xlsx-Supplementary_table_6-Gene_500

Genes (20): PDCD4 PLPP3 WNT4 LMAN2 IFNA21 SLC1A7 ASB5 RASGRP1 GP5 TUBB3 OR10G2 CCNE2 POP5 PRDX5 F10 MYC DYNLL2 MSTN SRC ITGA9
Column: medi-104-e44002-s001.xlsx-Supplementary_table_6-Gene_501

Genes (20): DLG2 TUBB8 PTPN11 BSND RPL32 SMG8 CCL19 PROZ ADRB2 BANF1 OR4D2 ANAPC10 TRPC3 PRMT1 CNPY3 PRKAA2 EGLN2 OR2M5 PSMD12 TLN1
Column: medi-104-e44002-s001.xlsx-Supplementary_table_6-Gene_502

Genes (20): GJB1 H4C15 SCNN1D OXER1 RPL13 CCNG2 CFL1 ERAP1 PPP2R2D GATA2 SPTAN1 ACP6 UBA2 BOC RIPK1 DYNLL2 RPS6 OR6J1 IL18 UXT
Column: medi-104-e44002-s001.xlsx-Supplementary_table_6-Gene_503

Genes (20): H4C14 FZD5 OR13A1 THRA RPS26 ERAP2 TLR2 ZFPM1 ASPSCR1 MYD88 POLD4 SLC30A7 FOXO1 TRPC1 MAPKAPK2 CNOT6L LIN37 TSR1 HMGA1 PRDM7
Column: medi-104-e44002-s001.xlsx-Supplementary_table_6-Gene_504

Genes (20): CCKAR RICTOR PEX19 SLIT2 F2 CASP6 SRRM2 RELA TPMT PRCP OR9A4 BECN1 H2AC19 UBC SGPP2 RPL37A H4C15 GPS1 NUP214 RMI2
Column: medi-104-e44002-s001.xlsx-Supplementary_table_6-Gene_505

Genes (20): RUVBL1 OR11H2 MAP3K11 RAET1E REPS2 POM121C HPGDS POLR2G PROK2 EIF4E TLR2 RPL12 SLC9C2 CFP GGH LEF1 INTS11 EPHA5 H4C14 F2R
Column: medi-104-e44002-s001.xlsx-Supplementary_table_6-Gene_506

Genes (20): COL1A2 YWHAG RPSA RAD51B SFN SDCBP TIPE2 SAA1 ANK2 SMARCC2 CXCR1 KTN1 ZNF484 ARRB1 DNM3 OR4C13 FLVCR1 H4C12 H2AC19 ADAM17
Column: medi-104-e44002-s001.xlsx-Supplementary_table_6-Gene_507

Genes (19): POM121C ADORA1 RHOT1 HIVEP3 ZNF740 PSMD1 PPP2R1B ANXA2 ALPI H2BC14 CTSB CTDNEP1 SF1 GFRA1 MC1R TUBA3C RPS3A TRAPPC1 MAIP1
Column: medi-104-e44002-s001.xlsx-Supplementary_table_6-Gene_508

Genes (19): FDX1 RB1 GABARAP MYO10 STAT5B RPS4X CDC40 H4C12 IHH TUBB6 NUP214 PTPN14 OR1D5 NIPAL1 CASP1 PMVK COX7C YWHAZ LCK
Column: medi-104-e44002-s001.xlsx-Supplementary_table_6-Gene_509

Genes (20): SLC22A15 SPTBN2 PDE3B RPL23A OR4M2 SYK THBS1 SETD1B DYRK2 SNRNP48 CANX ADAM10 SLC8A1 RPL37 H3C8 GLB1L ABHD6 H2BC14 UBB SSNA1
Column: medi-104-e44002-s001.xlsx-Supplementary_table_6-Gene_510

Genes (19): ACTR2 TRAF2 ANAPC2 TMED10 PRKACG PITPNA LDB1 GAS6 RPLP1 CXCL3 ATP1A1 ESR2 RASGRP3 YEATS4 FABP1 H2AB1 OR13C2 PIK3R1 LCMT2
Column: medi-104-e44002-s001.xlsx-Supplementary_table_6-Gene_511

Genes (19): USP39 DENND5B FBXL12 PLXNB3 HNRNPDL PELI3 SLC15A2 CYBB PIN1 H3C8 H3C13 ADAM10 CDC26 OR4E1 DNAJC13 TCF12 PPM1L CXCL5 RASA1
Column: medi-104-e44002-s001.xlsx-Supplementary_table_6-Gene_512

Genes (20): IDH1 SIN3B PML RALGAPB GFRA3 PSG9 HNRNPH1 OR13C5 H4C6 SLC2A2 IL20RB TYMS PPBP RPL10A H2AB1 RANBP2 ASB11 FBXL16 STRA6 CDS1
Column: medi-104-e44002-s001.xlsx-Supplementary_table_6-Gene_513

Genes (19): PF4 ANKLE2 H2BC1 SYT9 TUBA4A HRAS PTPN13 TUBA8 CYP19A1 PPP2R5E L1CAM OR52E5 ABI2 FANCI HECTD2 UPF3A H2BC17 ALB SMARCA4
Column: medi-104-e44002-s001.xlsx-Supplementary_table_6-Gene_514

Genes (19): ZNF710 EGFR ITGAV ADRA2C GTF2B ALB H4C6 CXCL1 POLE SEM1 LRR1 OR51G1 CD2BP2 ANGPT1 KIF5B RPL39 PSMD6 BTC H3C6
Column: medi-104-e44002-s001.xlsx-Supplementary_table_6-Gene_515

Genes (20): COL5A2 UCN EPHA1 RAG2 ZRSR2 GBP5 MTERF1 KBTBD6 KHK H2BC17 PROS1 OR2S2 ZFHX3 SRD5A3 TOP3A H4C13 MTMR14 TRAPPC12 SLC6A20 HERC5
Column: medi-104-e44002-s001.xlsx-Supplementary_table_6-Gene_516

Genes (19): TRAF6 BTNL9 ZSCAN32 SH3KBP1 H3C11 H3C6 SNUPN OR10A6 CYP1B1 PLB1 UBE2N F8 SLC9B1 MGAT3 DGCR8 PSMB8 PPP3CA PSMA8 RAB33B
Column: medi-104-e44002-s001.xlsx-Supplementary_table_6-Gene_517

Genes (20): OR51B2 RPS27 PSMC3 KDM6A CSNK2B PSMD2 ABCG5 GLIPR1 CCR1 PCBP1 NUP205 VGF MAFF YWHAH H2BC9 H4C13 LIPH RAB43 SLC9B2 PDPK1
Column: medi-104-e44002-s001.xlsx-Supplementary_table_6-Gene_518

Genes (20): DUSP6 GRK2 NCOR1 PTPN2 RASA2 GP1BA CALU BTRC RTP3 H3C11 H3C1 GAD1 MSN HNRNPF OR6Q1 PSENEN SGMS2 TUBAL3 SLC3A1 SLC6A18
Column: medi-104-e44002-s001.xlsx-Supplementary_table_6-Gene_519

Genes (20): PSMB3 BDH2 H2BC9 PSMB10 SLC15A4 RHO ZNF287 CLCF1 OR10X1 GOLGB1 ELL3 RMI1 SF3B5 SLC35A1 HERC2 PRKG1 CUL5 BATF RPL10 RBP4
Column: medi-104-e44002-s001.xlsx-Supplementary_table_6-Gene_520

Genes (20): SAA1 SLC29A4 PRKCB H4C9 ADAMTS14 OR8D2 KIF18B ETNPPL HNRNPA3 ITSN1 PRKCD FGF18 H3C1 INO80 YES1 AURKB TAF4B GPR84 ICE2 DOK2
Column: medi-104-e44002-s001.xlsx-Supplementary_table_6-Gene_521

Genes (20): H2AC14 B2M RCC2 RHOF AGFG1 TUBGCP5 ARHGEF3 SLC13A4 UBB PRELID3A UBE2L6 PSMA1 RPS24 GNG2 COPB1 OR2L8 PRDM14 HPGD GRIN1 RNPS1
Column: medi-104-e44002-s001.xlsx-Supplementary_table_6-Gene_522

Genes (20): ADCY1 H2BC3 IDH1 SPTBN2 DOK6 METAP1 TALDO1 ELOVL7 TP53 EIF4A2 PELI2 H2AC6 E2F8 LSM3 PDE2A PSMB3 AP1G1 RPL7 PSMA1 OR52R1
Column: medi-104-e44002-s001.xlsx-Supplementary_table_6-Gene_523

Genes (19): STARD4 SLC30A8 H4C5 DCTN5 H4C9 SLC40A1 GOLIM4 RPS9 SLC27A2 PLXNB1 IFNA10 RPS6KA3 OR2T11 SUMF2 COL6A6 RPTOR SEC13 POLR2K CCNT1
Column: medi-104-e44002-s001.xlsx-Supplementary_table_6-Gene_524

Genes (20): MPDU1 DENND4A ARHGAP39 JUN YWHAB H2AC8 GRM2 H2AC14 APH1B ARSK NPM1 OR5L1 TSEN34 SRP14 ASH2L NRG1 NRAS P2RX2 SLC4A2 CBX8
Column: medi-104-e44002-s001.xlsx-Supplementary_table_6-Gene_525

Genes (20): H2BC3 OR2AG1 TRMT61B ABCA1 PDIA3 PRKAR1B GAMT GINS3 RPS29 RAB2B ZNF750 IL17RA IL34 ENPP6 VLDLR RIN1 NPY1R H4C4 PSTPIP1 FGF5
Column: medi-104-e44002-s001.xlsx-Supplementary_table_6-Gene_526

Genes (19): FZD4 ACSL6 CBX4 NPY5R FGF2 SKA2 ITGA1 NEDD8 GRB2 TUBB4B H4C5 OR4C16 FBXO22 IQGAP1 PRKACG CER1 TSLIG3B KIT APOE
Column: medi-104-e44002-s001.xlsx-Supplementary_table_6-Gene_527

Genes (20): H2AC8 OR5D13 ITGAX ZSWIM8 NUP54 MLLT1 BTC CEP63 IFNA2 EXOSC1 TRPV6 SHC3 UBE2N DAD1 H3C7 SMAD4 CD3D FABP7 F2RL2 MX1
Column: medi-104-e44002-s001.xlsx-Supplementary_table_6-Gene_528

Genes (20): RUVBL2 NR6A1 OR8U3 SELL ERBB4 EGF PLRG1 STIM1 FABP5 NLRC5 F2RL1 TAB3 DENND6A WNK2 ZNF557 H4C4 ARHGEF28 H2AC4 PMAIP1 DOHH
Column: medi-104-e44002-s001.xlsx-Supplementary_table_6-Gene_529

Genes (18): SERPINA5 PLXNA4 MED30 ZNF337 ERBB2 PDPK1 MED22 BRAF PAPSS1 CNIH2 PTPN11 TUBA1A OR51F1 HTR4 TUBB GALNT8 EXOSC10 ATP7A
Column: medi-104-e44002-s001.xlsx-Supplementary_table_6-Gene_530

Genes (20): ABCA1 PRKCSH RPS21 TNFRSF14 DAGLB H4C1 OR8B4 H3C7 AQP7 ZIM3 FBXL7 GALNS RPL7A UBA52 PAK2 SERPINA3 RNF185 TAF4 RAB1B TUBA1C
Column: medi-104-e44002-s001.xlsx-Supplementary_table_6-Gene_531

Genes (20): PRKACG ZFP14 MRM3 SOX2 DUSP2 SHH OR1B1 AQP3 TRIM28 NOTCH1 LAIR1 H2AC4 H3C13 VAMP1 APOE PSMB11 H4C2 KIF19 KLC2 TMC6
Column: medi-104-e44002-s001.xlsx-Supplementary_table_6-Gene_532

Genes (19): OR1S1 SIRT3 KIF4B ADCY1 SESN2 VCP NRG2 LAIR2 MID1IP1 DCTN2 H3C10 ADIRF DDA1 RPS7 CHEK2 IFNL1 PFKL LUM PPIA
Column: medi-104-e44002-s001.xlsx-Supplementary_table_6-Gene_533

Genes (19): KERA PAK1 TUBA8 SPTSSA H4C1 STOML2 CLTB ATP2A1 AKT1 OR12D2 PPIH KIR3DL1 RPL41 VAV1 GPER1 CSF1R TULP4 ZNF317 EDA
Column: medi-104-e44002-s001.xlsx-Supplementary_table_6-Gene_534

Genes (19): BMP15 SMN1 PTPN1 SLC7A3 LIN9 CDK5 MMAB H4C2 RPS3 INPPL1 OR8K3 DNMT1 CARM1 TBC1D10C EPGN RPS18 RILP TRPM2 FGF17
Column: medi-104-e44002-s001.xlsx-Supplementary_table_6-Gene_535

Genes (19): FZD6 RPS28 FAAH2 PAIP1 PRTN3 RAB6A NCAM1 CD300C NUP58 HRC ZNF426 IFNAR2 APP PSMB6 NDN MICU2 H3C10 KMT5A OR8U9
Column: medi-104-e44002-s001.xlsx-Supplementary_table_6-Gene_536

Genes (18): ZNF473 IFNGR2 PRKACG CD300A DHH PIP4P1 ANXA2 PSMB9 TP53RK ADRM1 PSMB6 ZNF331 NGB HBG2 SFN OR8B3 H2AC20 ST14
Column: medi-104-e44002-s001.xlsx-Supplementary_table_6-Gene_537

Genes (18): SLC2A5 VPS37B SCN2B MLST8 HDAC2 LCK OR4F16 OR1Q1 VDAC2 KNTC1 POP7 CYP2C19 POMT1 RPL36A ZNF227 DENND2C PSMD4 ZNF614
Column: medi-104-e44002-s001.xlsx-Supplementary_table_6-Gene_538

Genes (18): OR8B2 RDH12 ZNF697 BOLA2 ARPC4 OR1K1 FAU MMP1 FCN3 HACD1 TUBB6 SLC18A2 KCTD6 H2BC21 PSMB4 UBE2M CLP1 ZNF141
Column: medi-104-e44002-s001.xlsx-Supplementary_table_6-Gene_539

Genes (18): H3C13 BCL10 ESR2 OR8S1 TRIM28 THEM4 COX4I1 CD47 SGPL1 TAP1 H2BC13 CHMP6 PMPCA PSMA5 DCP2 TSHR ITGB1 ARPC1A
Column: medi-104-e44002-s001.xlsx-Supplementary_table_6-Gene_540

Genes (18): IFNL2 OR4F29 TNFRSF13C VPS37D EFNA4 SLC39A2 DNMT1 COX7B RPL38 DOCK1 RXRG REEP3 SMPD1 BRCC3 NHLRC2 COL3A1 SLC24A4 PRKACB
Column: medi-104-e44002-s001.xlsx-Supplementary_table_6-Gene_541

Genes (17): PSMD13 MOGAT2 NR1H2 TBK1 TRMT112 PSMC3 NR1I3 TUBA4B FLNA PSMA5 FOXO1 UBA1 SEC24C OXGR1 SLC12A6 ITGB2 AHCYL1
Column: medi-104-e44002-s001.xlsx-Supplementary_table_6-Gene_542

Genes (17): CD53 S100B PPP1CC FGF7 APOBEC4 INPP5D ACTG1 ULBP2 RORC PSME3 LYN SLC6A5 FAM3C PLD4 ULK1 UBC OR4K2
Column: medi-104-e44002-s001.xlsx-Supplementary_table_6-Gene_543

Genes (17): PSMD1 PLIN1 TTLL9 ERCC6L ARHGEF40 GTF2A2 CACNA1C IRAK1 G6PC1 CLVS1 TUBB3 MAFG LIPC SIGLEC7 CREG1 SPTBN4 CTSK
Column: medi-104-e44002-s001.xlsx-Supplementary_table_6-Gene_544

Genes (17): SHC1 SMYD2 UBE2V2 TEX101 GJD4 SRC TRMT10C PEX11A GPR176 NEIL1 ANK3 AMN CSF1 ITGB3 FCGR2A TUBB4B THOC6
Column: medi-104-e44002-s001.xlsx-Supplementary_table_6-Gene_545

Genes (17): CYP11A1 CD163 DUSP8 TUBB8 AVPR1A TP53BP2 ADAR PIP4K2C RARA CTU2 CENPP UPF2 UBE2E3 ATP9B TRAF3 H3C12 CTSK
Column: medi-104-e44002-s001.xlsx-Supplementary_table_6-Gene_546

Genes (17): SERPINA1 IL6R H2AX GALNT15 MTMR10 PRKAB2 FLG2 UBE2E1 AP3S1 DPYSL4 CYB5R2 PRPF8 SOCS3 RBM8A ADAMTS17 OR10A5 GATAD2B
Column: medi-104-e44002-s001.xlsx-Supplementary_table_6-Gene_547

Genes (16): S100A8 RPL17 CCR5 UBB SCNN1G H3C4 GRB2 PARP1 OR2D2 SIGIRR NR1H2 LIN54 DDX23 RLBP1 ACSF2 FLI1
Column: medi-104-e44002-s001.xlsx-Supplementary_table_6-Gene_548

Genes (17): S100A7 RPL4 IL3RA FURIN GFRA1 DPEP2 MGAT1 SYCP2 FGFR4 GNGT2 CAPZA3 MAPK7 LBR CD14 SRGAP2 NR0B2 PDGFA
Column: medi-104-e44002-s001.xlsx-Supplementary_table_6-Gene_549

Genes (17): CD24 SOCS1 RPS27A TUBA3E ACAA2 PRKCB SPN BET1L RNF34 POM121 RPL15 IQGAP1 GFPT2 PHB1 SQSTM1 LGALS3 ILF2
Column: medi-104-e44002-s001.xlsx-Supplementary_table_6-Gene_550

Genes (17): GPX4 GRIN2B KIF5B ZNF514 ANAPC7 KCNMB2 ZNF20 SLC27A4 SH3GL3 HHEX DEGS1 PSMD2 ALS2CL PSME3 PSMC2 MAPK11 GALR1
Column: medi-104-e44002-s001.xlsx-Supplementary_table_6-Gene_551

Genes (16): OSCAR SERPINB2 POLR2D UBE2D2 MYO5B LSM1 MED21 MC4R PMM2 C1orf35 TUBAL3 H2AC7 PSMB3 IFNLR1 PPARG MVD
Column: medi-104-e44002-s001.xlsx-Supplementary_table_6-Gene_552

Genes (16): PIK3CD ALOX15 MUC1 PSAP SLC5A2 TOP2A ARL8A GAK HSPD1 TAC3 H2BC26 LGI2 GPD1 SART1 RPS4Y2 NUP210
Column: medi-104-e44002-s001.xlsx-Supplementary_table_6-Gene_553

Genes (17): H4C3 S100A10 SNX18 OR4D6 CA4 SHANK3 ADAMTS18 TNFSF13 RARA RRP8 FANCD2 SPSB1 CSTF3 P4HB ATP6V1C2 ACER1 SCN3A
Column: medi-104-e44002-s001.xlsx-Supplementary_table_6-Gene_554

Genes (16): ANGPTL4 AQP2 CALR DYNC1H1 GNGT2 CFD EIF4A1 CNOT9 FBXL14 RAN RPS27A TSLIG1 PSMD13 RPL3L PIAS3 LGI4
Column: medi-104-e44002-s001.xlsx-Supplementary_table_6-Gene_555

Genes (16): TTYH1 SRC CYP7A1 RAB39A PUS1 PTEN ZNF660 KIF13B ROBO3 REG3G PRKAA1 BRWD1 FGF19 SELENOS RPS2 OR51E2
Column: medi-104-e44002-s001.xlsx-Supplementary_table_6-Gene_556

Genes (16): STK11IP GCC1 ECI1 OR51B5 FBXW10 NRG3 H3C12 PDPK1 RPLP2 JAK1 MYBBP1A PRKCA NR1I2 IFNA1 SLC43A2 ACTR10
Column: medi-104-e44002-s001.xlsx-Supplementary_table_6-Gene_557

Genes (15): ENAH PLAAT5 CSTF2T FBXW9 SSC5D PLCG2 RPA1 OR51I1 IL23R IRS2 DYNC1LI1 CAMK2D PSMD12 GALNS TRPV3
Column: medi-104-e44002-s001.xlsx-Supplementary_table_6-Gene_558

Genes (16): EXOC3 UBA3 CD8B ELOC RASA3 H4C11 H3-3B CCNA2 GBP2 TUBA3C RAB4A POLR2L NCOR1 MATN3 OR51Q1 ANGPTL4
Column: medi-104-e44002-s001.xlsx-Supplementary_table_6-Gene_559

Genes (15): GPS2 SOAT2 SKP2 ACOX2 PSMA8 MALT1 MUC4 HNRNPA0 GBP4 MCFD2 LRRC41 BLM FGF3 KSR1 SIRPA
Column: medi-104-e44002-s001.xlsx-Supplementary_table_6-Gene_560

Genes (16): DEGS2 PLK2 TOR4A RPS27 TRAPPC5 AHSG VCAM1 H3C4 G6PC3 ABCA3 SPRED3 RASGRP1 PPARG EPHB1 PCNA OR8J3
Column: medi-104-e44002-s001.xlsx-Supplementary_table_6-Gene_561

Genes (16): CHRM2 GTF2H2 CDK19 MAFK POLR3F MAOA MYD88 OR5I1 BEST1 MFSD2A H4C16 CLTC IMP3 NUP210 PLAC8 PEA15
Column: medi-104-e44002-s001.xlsx-Supplementary_table_6-Gene_562

Genes (16): FTH1 ZNF300 RPA1 HMGB1 CDK8 RELA RPP25 MAPKAPK2 PNOC RHOC H2BC12 TAF4B YIPF6 MYO10 GSTM4 CALM1
Column: medi-104-e44002-s001.xlsx-Supplementary_table_6-Gene_563

Genes (16): PLA2G4F PIK3R1 F5 TUBA3C COPG1 ARRB2 MED7 IL20 H2BC1 OR1F1 IL1RAP SCO1 SLC3A2 PSMD1 UBE2G1 EXOSC4
Column: medi-104-e44002-s001.xlsx-Supplementary_table_6-Gene_564

Genes (15): INPP5D PPIA CCNA1 ENAM EDC3 SMAD4 PRIM1 IQGAP2 SLC22A11 IL24 RSPO3 SLC2A4 OR2B2 TIAM1 CAPZA2
Column: medi-104-e44002-s001.xlsx-Supplementary_table_6-Gene_565

Genes (16): SFI1 PRKAG1 ATG12 EGFR ERBB2 RPL30 SPTBN2 EIF5A PRTN3 B3GALNT1 GNG4 RFC3 L1CAM GEMIN4 OR2C1 TRIM17
Column: medi-104-e44002-s001.xlsx-Supplementary_table_6-Gene_566

Genes (16): AP1S2 NODAL DOK3 IGFBP3 SRRM1 NUP35 PCNA SIN3A PTGDR VAV1 GP1BB TFDP1 MLKL APOBEC3B PIK3R4 CD34
Column: medi-104-e44002-s001.xlsx-Supplementary_table_6-Gene_567

Genes (16): PUF60 GNG4 IGFBP1 S100A12 TRAPPC6B MED10 H3C14 CTSF PLEKHA2 FGF16 MVB12A RAB25 SCNN1B MED19 MDM4 DYNLT1
Column: medi-104-e44002-s001.xlsx-Supplementary_table_6-Gene_568

Genes (16): FRMPD3 H3C15 UNC5D CX3CR1 POLR2A CEP290 KRABD3 AGPAT2 MMP1 EXOC7 TLR1 DCAF8 BMP1 ZNF92 TGFA SH3GL1
Column: medi-104-e44002-s001.xlsx-Supplementary_table_6-Gene_569

Genes (16): APP LSM10 BTG1 DPH2 PAQR3 BDKRB2 MAPK13 FASN SLC20A2 MPIG6B EPGN SYCP1 TLR6 ATP6V1B2 HDAC8 NF1
Column: medi-104-e44002-s001.xlsx-Supplementary_table_6-Gene_570

Genes (16): LETM1 FBXO44 KRAS MTNR1A LY6G6F ACBD3 FABP6 ZNF157 HRAS GOLGA7 EIF4E3 ZIC3 CENPW IFNL3 SNRPE AKT1
Column: medi-104-e44002-s001.xlsx-Supplementary_table_6-Gene_571

Genes (16): ADAMTS10 H3C14 CD177 REEP4 SRC IPO8 GLMN SLC25A6 GJC1 GLB1 PAXIP1 DCTN4 TRIM46 NOP10 KRABD4 PLPP5
Column: medi-104-e44002-s001.xlsx-Supplementary_table_6-Gene_572

Genes (16): PCSK9 SLC6A3 TSEN54 FABP4 PSG5 CCNA1 ATP6V0D2 FBXW8 H2AC18 ZNF41 FNTA CACNA1D NAA38 H3C12 E2F5 SPTA1
Column: medi-104-e44002-s001.xlsx-Supplementary_table_6-Gene_573

Genes (16): NPAS2 MEN1 RPS17 POLR2K H3C15 DPYSL5 PTPN13 PSMD12 COG6 KLC2 PSMB6 TMSB4X TAF1 AP2A2 SLC50A1 CHRM1
Column: medi-104-e44002-s001.xlsx-Supplementary_table_6-Gene_574

Genes (15): ZNF711 NAPRT RNF128 NCK1 IL27 HSD17B13 COX16 RPL35A AHCYL1 PSMD6 SLC33A1 RPS11 RPA4 UBE2C GJD3
Column: medi-104-e44002-s001.xlsx-Supplementary_table_6-Gene_575

Genes (15): MMGT1 TUBA8 LARGE1 PSMB8 IL17RE OR13J1 SYNGAP1 MED6 ELOVL6 SPSB4 H2BC5 CRH RPL13A IFNA5 CNOT10
Column: medi-104-e44002-s001.xlsx-Supplementary_table_6-Gene_576

Genes (15): SF3A3 TRAF6 NIPA1 CNKSR1 ACTG1 IL17RC POLR2K PELI1 IFNA16 PLA2G1B MEN1 FKBPL H4C8 MBD2 HTR1E
Column: medi-104-e44002-s001.xlsx-Supplementary_table_6-Gene_577

Genes (15): VHL MSH5 CDKN2B CXCL1 H3C4 GRM5 STOM CCNB1 SLN PSMD2 UTP11 RUNX1 DENND5A MTM1 RPL11
Column: medi-104-e44002-s001.xlsx-Supplementary_table_6-Gene_578

Genes (15): PSMD4 PDGFA TYW2 EDEM1 DCTN2 UBB NTSR2 CDK7 CCR1 PIK3CD HSPG2 PLA2G6 GSN CDKN2A CSNK2B
Column: medi-104-e44002-s001.xlsx-Supplementary_table_6-Gene_579

Genes (15): OR10G3 CBLL2 PSMB4 LAMTOR5 SERPINB2 SLC30A1 HDAC3 DCTN1 ALAD PRKCD ALYREF NR6A1 DPH6 RPS8 COPB2
Column: medi-104-e44002-s001.xlsx-Supplementary_table_6-Gene_580

Genes (15): OR6F1 UBE2O PSMA5 PTEN SURF4 TMED9 TBL3 MZT1 NOTCH2 EMB SURF1 DUSP7 NAPG SPTAN1 TCHH
Column: medi-104-e44002-s001.xlsx-Supplementary_table_6-Gene_581

Genes (15): RGS14 NKIRAS1 PSMB10 PTGES2 SNRNP35 NOTCH1 YWHAQ ADAMTSL4 LCE2B F8 IL15 LRRC8E ARF3 TUBB6 CYP4F11
Column: medi-104-e44002-s001.xlsx-Supplementary_table_6-Gene_582

Genes (14): E2F4 YES1 LCN2 NRBF2 CXCL10 ABCE1 RAB11B MED8 IRAK4 CDC73 XPOT ATP6V0E2 CYP4F22 ARF1
Column: medi-104-e44002-s001.xlsx-Supplementary_table_6-Gene_583

Genes (15): CSF2RA DDB2 PSEN2 ANAPC2 IL2RA HGS CNEP1R1 COMMD3 ORMDL3 NOC4L CAMK2G CXCL11 SPRR2G CSN3 CASP3
Column: medi-104-e44002-s001.xlsx-Supplementary_table_6-Gene_584

Genes (15): LCMT1 USP26 POLR3A BICD2 CCNH IL3 TCF7L2 ARHGAP35 SYT2 ADRB2 SPRED2 RPS27L CLCN5 MBOAT1 CDC26
Column: medi-104-e44002-s001.xlsx-Supplementary_table_6-Gene_585

Genes (15): CALM1 TAF5 KCTD1 PIP5K1C MEX3C KALRN CERS6 CSF2 PPIL6 ABCG8 LIN52 LRRC8C SERPING1 RAB33A P2RY12
Column: medi-104-e44002-s001.xlsx-Supplementary_table_6-Gene_586

Genes (15): MAPK11 PHC2 KIF18B RPS27A PTPRJ SPTLC3 MAP3K3 DDB2 OR5AU1 PKNOX1 NUP62 IL22RA2 SEC24C ZNF214 LRRC8D
Column: medi-104-e44002-s001.xlsx-Supplementary_table_6-Gene_587

Genes (15): CEP43 IL31RA CDCA8 VAV2 PIWIL4 ZNF215 PTAFR THSD7B RASGEF1A PSMD13 BLOC1S4 PAK1 STARD5 ANO5 UBE2U
Column: medi-104-e44002-s001.xlsx-Supplementary_table_6-Gene_588

Genes (15): H3C14 HAUS7 CNOT12 COL1A2 FNBP1 AQP4 ARNT2 POLR2D ZFP36L1 PHC2 LAMTOR1 CD19 SPTBN4 CXCL8 TPGS2
Column: medi-104-e44002-s001.xlsx-Supplementary_table_6-Gene_589

Genes (15): ABCA12 SLC9C1 SDC2 ACOT12 TKFC ARIH2 AGO4 MED27 TNFRSF11B H3C15 COL4A1 PPP1CB RNPC3 STT3A SSRP1
Column: medi-104-e44002-s001.xlsx-Supplementary_table_6-Gene_590

Genes (15): PTPN20 RPL32 ADAMTS8 GJA4 BSG CSNK1E SHC1 RPS23 OR4K14 GRB2 PPP1CA YWHAZ SESN3 CTSL MS4A3
Column: medi-104-e44002-s001.xlsx-Supplementary_table_6-Gene_591

Genes (15): TMED7 PSMB8 CYP7B1 HAUS3 MS4A2 SLC18A3 CGA OR4K15 GTF2F2 IL6R SYK MUC4 ABCG4 ATM UBE2N
Column: medi-104-e44002-s001.xlsx-Supplementary_table_6-Gene_592

Genes (15): LAMTOR1 GPR183 DHCR7 RINL CAPZA3 SRSF10 GNB2 LMO2 FOXH1 APC CAMK2D DSN1 INPPL1 PPME1 AGER
Column: medi-104-e44002-s001.xlsx-Supplementary_table_6-Gene_593

Genes (15): RET SYCE3 RPL14 ASB8 ALDOA GLS2 MTA2 GNG12 PROKR1 UBQLN2 IL31 RPL8 AGTPBP1 RPS3A LCLAT1
Column: medi-104-e44002-s001.xlsx-Supplementary_table_6-Gene_594

Genes (15): ADAT2 PSMC3 CDK4 CHEK1 MAML1 PSMB10 TUBB4B TUBAL3 ADAMTS16 NIPAL4 GOLM1 ACSM6 DRD5 FCGR1A PPP2R2A
Column: medi-104-e44002-s001.xlsx-Supplementary_table_6-Gene_595

Genes (15): ESRRA CRLF2 TAS2R1 IFI27 SF3B3 CES3 TIRAP USP30 TMEM219 RPL37 KLHL11 UBA52 PSMC2 CHM HEY2
Column: medi-104-e44002-s001.xlsx-Supplementary_table_6-Gene_596

Genes (14): CD28 HBA2 SPRED1 MDM2 AP2M1 TACR3 FBXO21 PNRC2 PIK3R1 PSMB11 ARV1 PIP4K2A DOCK1 ADCY5
Column: medi-104-e44002-s001.xlsx-Supplementary_table_6-Gene_597

Genes (14): FOXO1 RASA1 RALGAPA2 PHOSPHO1 CD300LB DHFR UBC IL25 COX5B P2RY1 MAP3K7 RRP7A ITGA5 ABCD2
Column: medi-104-e44002-s001.xlsx-Supplementary_table_6-Gene_598

Genes (14): CGA STARD6 GSPT2 UBC BTRC KRT84 WNT10B MED4 GTF2H2 CALR SLC60A2 H2BC15 GJB3 ITPR1
Column: medi-104-e44002-s001.xlsx-Supplementary_table_6-Gene_599

Genes (15): OS9 SUPT5H PTPN11 FRS2 THRB NDUFC2 BLOC1S3 SLC2A14 KRT82 H2BC12L NRAS UGT8 NUP42 TAS1R3 ADAMTS19
Column: medi-104-e44002-s001.xlsx-Supplementary_table_6-Gene_600

Genes (15): PSMB9 ATP6V1G3 POM121 MMUT PTDSS2 USP15 ARIH1 CHUK RAD9B GPR37L1 HUS1 ZNRF2 MED11 PSMD1 GJB5
Column: medi-104-e44002-s001.xlsx-Supplementary_table_6-Gene_601

Genes (15): POU4F2 GPR25 LAT TUBA4B GJB4 RPL26 PAK2 SLCO4C1 PRPF40A PCCA RAG1 EGFR ADAM8 CPM TTC5
Column: medi-104-e44002-s001.xlsx-Supplementary_table_6-Gene_602

Genes (15): GNG5 LAGE3 KIF19 H2AJ NTN3 NR3C2 ADRA1B SH3KBP1 MAPK7 SRSF1 RNF182 VAMP2 MDM2 LPCAT1 MED16
Column: medi-104-e44002-s001.xlsx-Supplementary_table_6-Gene_603

Genes (15): GPX2 HSP90B1 ADORA2B CEBPD TACO1 RPL29 LY96 CD55 CDK11B CPAP PJA1 PCBP2 DYNC1LI2 ADCY6 HDAC8
Column: medi-104-e44002-s001.xlsx-Supplementary_table_6-Gene_604

Genes (16): BRIP1 UBA52 SIAH2 RPS6KA4 HAUS5 PSMD12 LOC102723407 B2M SPHK1 SLC6A19 TAF1 SDR9C7 FBXL8 TRAPPC2 POU4F1 PSMA8
Column: medi-104-e44002-s001.xlsx-Supplementary_table_6-Gene_605

Genes (15): GPC3 ACTL6A C1D PTPRN2 TCF7L1 TAL1 PSMB11 STAT6 CIDEA COG2 MAN2A2 ATP2A2 LYN RNF41 KISS1
Column: medi-104-e44002-s001.xlsx-Supplementary_table_6-Gene_606

Genes (15): TNF SLC26A9 MYO6 ASB18 STX3 NPL JMY MAGOH OR9K2 TUBB3 ATP6V1C1 ADARB1 RPL10 BLK ACBD7
Column: medi-104-e44002-s001.xlsx-Supplementary_table_6-Gene_607

Genes (15): ELMO1 CHMP7 SLCO2A1 TUBB8 GATA4 RPS26 UBA7 HSD11B2 TLR9 ZNF547 OR10A3 RBBP4 PIGC YWHAB TRAPPC4
Column: medi-104-e44002-s001.xlsx-Supplementary_table_6-Gene_608

Genes (15): ZNF773 CCT8 ERLIN2 SMAD3 SKIL SLC29A2 PSMB9 GPR37 DYNLL2 LAMC1 MVB12B RPL37A UBE2E2 GFI1 LPCAT4
Column: medi-104-e44002-s001.xlsx-Supplementary_table_6-Gene_609

Genes (16): WDR33 LIN37 PLAAT3 MIF SLC22A1 EEF1A1 AP2A1 ZNF776 NRAS RPL12 PHB1 ARPC5 AP1S2 AKAP13 TTLL4 RPL7
Column: medi-104-e44002-s001.xlsx-Supplementary_table_6-Gene_610

Genes (16): USP37 ACSF3 OR10A4 ZNF256 CRK IGF2R PSMD2 CLEC4G POLR2K NCSTN H4C15 RPS4X CNTF SAP130 LAT PRG3
Column: medi-104-e44002-s001.xlsx-Supplementary_table_6-Gene_611

Genes (16): H4C14 NOD2 SLC39A4 USP44 CAMK4 PARL OR10A2 IL10RB HBE1 DDX42 LCK GAD2 RUFY1 NEUROD1 DYNC1H1 UBE2L6
Column: medi-104-e44002-s001.xlsx-Supplementary_table_6-Gene_612

Genes (16): H2AC19 SRC RPL23A MAPK13 CDKN2A APOF SEC24C CDK9 HBG1 FSHR CKAP4 AP2A2 GSTA2 RAD17 H3-3A TRIM68
Column: medi-104-e44002-s001.xlsx-Supplementary_table_6-Gene_613

Genes (16): BCL2L11 ASB7 DDX39B NKIRAS2 ACER2 ITGA1 C8A RPL7A LPL SERPINA1 TXN GPR27 UBE2V1 LCE3D THSD1 POM121C
Column: medi-104-e44002-s001.xlsx-Supplementary_table_6-Gene_614

Genes (16): LYN NR4A2 FBXL7 A2M TRH IVL NOTCH1 IFNA7 MYO5A KLF4 H4C12 COG3 IRF2 CHD9 TAB3 SKIC3
Column: medi-104-e44002-s001.xlsx-Supplementary_table_6-Gene_615

Genes (16): SPRR3 GFRA2 RPL10A ACOT4 CAMK2G SPTAN1 ZFP37 OR7G3 SLCO3A1 H2BC14 LMO7 NCK1 GNAT3 KLHL25 KCTD15 ITGB3
Column: medi-104-e44002-s001.xlsx-Supplementary_table_6-Gene_616

Genes (15): TRAIP WASF2 PSG3 TCF7L2 SPRR2D KDELR2 GNG7 IKBKG CNOT7 ZNF599 MYO1C ZNF189 TBL1XR1 OR7G2 STAT3
Column: medi-104-e44002-s001.xlsx-Supplementary_table_6-Gene_617

Genes (16): NUP42 KIF13B H3C8 GDNF PSMB7 CYP17A1 CCL5 PSG7 COL6A3 TSEN15 NCF1 ANO6 OR1M1 TUBA8 GBA1 ABCA6
Column: medi-104-e44002-s001.xlsx-Supplementary_table_6-Gene_618

Genes (16): OR8B12 IL6 HBD IL7R H2AB1 TAF5 SLC25A22 PNPLA2 NR5A1 ARPC2 CDA TYW1 DNM3 GRIN2B SH2D1A ELOC
Column: medi-104-e44002-s001.xlsx-Supplementary_table_6-Gene_619

Genes (14): LCN15 EOMES ADAMTS7 S1PR1 TUBA3C SLC25A20 SSRP1 PSMA8 RPL39 H3C8 IL12A FCER1G UBE2F NCBP1
Column: medi-104-e44002-s001.xlsx-Supplementary_table_6-Gene_620

Genes (16): TNIP2 SOCS3 SMG5 MAN1A2 ZNF18 CTSV OR4D5 AQP11 H4C6 RPS3 KIF4B NFASC C1QC CPNE7 H3C6 DCAF7
Column: medi-104-e44002-s001.xlsx-Supplementary_table_6-Gene_621

Genes (16): ITSN2 PSMB8 B3GAT3 CYP11B2 INPP5D MYC H2BC17 FPR2 PSMD4 CLASP2 MOV10 ACTL6A CCL4 UBE2G2 SLC17A8 IFNA14
Column: medi-104-e44002-s001.xlsx-Supplementary_table_6-Gene_622

Genes (16): SKIC2 SPTA1 BTBD6 CNOT8 FAU GALNT5 H3C6 LGALS9 COPS8 POLR1E FPR1 ALOXE3 SLC9A4 H3C11 ORM2 PSMB4
Column: medi-104-e44002-s001.xlsx-Supplementary_table_6-Gene_623

Genes (16): CNKSR2 SLC2A2 OR13H1 HSPA1A H3C1 H4C13 MAP2K1 UGGT1 SLC47A2 SETD9 ALOX12B ORM1 UBOX5 C1R TFAP2A CALM1
Column: medi-104-e44002-s001.xlsx-Supplementary_table_6-Gene_624

Genes (16): LSM2 MDC1 F5 PSMB3 PGLYRP3 PSG1 ALOX15B H3C11 PPARGC1B IRS1 SLC36A4 PRKCE TIRAP RPL22L1 SOCS1 STAM
Column: medi-104-e44002-s001.xlsx-Supplementary_table_6-Gene_625

Genes (16): GJC2 NKX6-1 H2BC9 PRKN ST6GALNAC4 ATP6V0D1 IFNA13 TAF8 CCL3L1 PLD6 OR2K2 IL13 MED7 SLC26A11 DHX16 FOXO1
Column: medi-104-e44002-s001.xlsx-Supplementary_table_6-Gene_626

Genes (16): ATAD3B STX17 RRAGA DENND4B IFNA17 RLN3 CXCL10 PSMD6 TMEM86B SLC9A9 YAP1 UBC NEFL PSMB10 PRKG1 H3C1
Column: medi-104-e44002-s001.xlsx-Supplementary_table_6-Gene_627

Genes (16): CCL3 USP20 RPL9 IL1RAPL1 MAT1A PDXK SARNP PSMD13 TUBGCP5 IFNA4 PCGF6 MED14 CAPZA2 OR2M4 PPP2R1B SLC35C1
Column: medi-104-e44002-s001.xlsx-Supplementary_table_6-Gene_628

Genes (16): CYP8B1 APLN ATAD2 CHML PSMB3 UBE2L3 SMN2 POLR2H MMP13 CCL3L3 PTK2 SLC2A4 KIFC1 CSTB EXT2 DPM2
Column: medi-104-e44002-s001.xlsx-Supplementary_table_6-Gene_629

Genes (15): PDE7B ADAMTS12 PTAFR FBXO32 MIGA1 PSMB7 BCAP31 FTMT RPL39L H4C9 ITGB2 H3C7 CASP1 GDI1 RNPS1
Column: medi-104-e44002-s001.xlsx-Supplementary_table_6-Gene_630

Genes (14): ABLIM2 NR5A1 TRIM69 OR1L6 VAV2 SLC25A18 THBS1 H3C10 H2AC14 PTPN9 ZNF689 SYS1 ARSJ MMAA
Column: medi-104-e44002-s001.xlsx-Supplementary_table_6-Gene_631

Genes (13): CXCL8 RTF1 DERL1 S100B PITPNB IFITM1 H2AZ1 BRPF1 AP2A2 ADAM17 DCTN1 H2BC3 OR1L3
Column: medi-104-e44002-s001.xlsx-Supplementary_table_6-Gene_632

Genes (14): CD300LF SLC25A4 MYC ACBD4 SNX2 SLC8A1 BOLA2B FCN2 SST H4C5 OR1L8 NUP62 PLXNB1 SMAD6
Column: medi-104-e44002-s001.xlsx-Supplementary_table_6-Gene_633

Genes (14): NRG4 ITGA2 NLRP4 OR1N2 IL33 AP1S3 H2AC8 ENPP7 ZNRF1 QTRT1 SLC25A10 GTF2B DENND6B KIT
Column: medi-104-e44002-s001.xlsx-Supplementary_table_6-Gene_634

Genes (15): OR1N1 TIPE3 XRCC4 HNRNPF DCTN3 EBF1 ITSN1 BTLA H4C4 CD3G SMDT1 RABGGTB MIF ZNF19 ADAT3
Column: medi-104-e44002-s001.xlsx-Supplementary_table_6-Gene_635

Genes (13): S100A1 ITGAM LRPPRC NMT2 TFAP2A RPS14 RXFP1 RNF111 ARSI APOBR RPS29 DENND1C CD300E
Column: medi-104-e44002-s001.xlsx-Supplementary_table_6-Gene_636

Genes (14): CLCNKB SKI BTN3A2 HNF4G SHC1 UBE2E1 H3C7 GTF2H4 TUBB2A DGAT2L6 TET1 LPAR3 CAMK4 HBA1
Column: medi-104-e44002-s001.xlsx-Supplementary_table_6-Gene_637

Genes (14): NLRX1 LCN12 UBE2H UBB ACOT1 BCL2L11 TRIM63 MED30 RIPK1 PTGER4 DNA2 H2AC4 DDX47 RAB12
Column: medi-104-e44002-s001.xlsx-Supplementary_table_6-Gene_638

Genes (14): PRKD1 BARD1 CDK5 CAST NBEAL2 AQP12A FANCC TUBB2B PSG2 OR2AT4 PRR5 CSNK1E ANKRD28 FOS
Column: medi-104-e44002-s001.xlsx-Supplementary_table_6-Gene_639

Genes (13): LILRB4 STAT2 PPP2R2A AUTS2 MDC1 NMUR1 HK3 PLA2G6 PRKACG RANBP2 MSTN SLC24A3 H4C1
Column: medi-104-e44002-s001.xlsx-Supplementary_table_6-Gene_640

Genes (13): ANO9 RPIA P2RY6 PGLYRP2 SSB H2BC5 RPL10L UBA52 S1PR1 MED12 H4C2 ARRB1 LILRA5
Column: medi-104-e44002-s001.xlsx-Supplementary_table_6-Gene_641

Genes (14): ATP6V0A2 INTS14 FPR1 PLEKHG5 PSMC2 RNF220 GTF2E1 DGAT1 RAB30 PSMB11 RPL36AL CDC25C GNG10 H3C10
Column: medi-104-e44002-s001.xlsx-Supplementary_table_6-Gene_642

Genes (13): CDX2 NRTN H4C8 NUS1 RGS19 P4HB TRPC3 EXOSC6 DCUN1D5 TREML4 PSG11 INPP5J DCD
Column: medi-104-e44002-s001.xlsx-Supplementary_table_6-Gene_643

Genes (13): THBS1 C3AR1 PPP2R5E NCR3LG1 RET SOCS5 TIPE1 PSG4 POLR3K NUP54 WDR46 PSMD13 CNOT11
Column: medi-104-e44002-s001.xlsx-Supplementary_table_6-Gene_644

Genes (12): PSMC3 CCNG2 ADRA1D RTF1 TRIM8 RPL41 TUBB4B ATP6V0C WNT3A PINK1 AGL SP1
Column: medi-104-e44002-s001.xlsx-Supplementary_table_6-Gene_645

Paper: PMC12384828 (part 18 of 21)
